Paper: PMC11423251
Source: Rummagene, which extracts columns of genes from supplementary tables. Genes are given as human symbols even where the study used another organism, and not in the table's order.

Column: ADVS-11-2309966-s001.pdf-46-Proteoglycan_Genes
Genes (34): ACAN, ASPN, BCAN, BGN, CHAD, CHADL, DCN, EPYC, ESM1, FMOD, HAPLN1, HAPLN2, HAPLN3, HAPLN4, HSPG2, IMPG1, IMPG2, KERA, LUM, NCAN, NYX, OGN, OMD, PODN, PODNL1, PRELP, PRG2, PRG3, PRG4, SPOCK1, SPOCK2, SPOCK3, SRGN, VCAN

Column: ADVS-11-2309966-s001.pdf-46-EMT-Related_Genes
Genes (21): CDH1, CDH2, DSP, FN1, MMP1, MMP12, MMP2, MMP3, MMP9, OCLN, SERPINE1, SNAI1, SNAI2, SNAI3, SPARC, TIMP1, TWIST1, TWIST2, VIM, ZEB1, ZEB2

Column: ADVS-11-2309966-s001.pdf-46-Invasiveness-Related_Genes
Genes (24): ADAM12, ASPN, COL10A1, COL11A1, COL1A1, COL5A1, COL5A2, COMP, DCN, EPYC, FAP, FBN1, GAS1, GREM1, INHBA, LOX, MFAP5, POSTN, SFRP4, SULF1, THBS2, TIMP3, TNFAIP6, VCAN

Column: ADVS-11-2309966-s001.pdf-46-CSC-Related_Genes
Genes (34): ABCB1, ABCB5, ALDH1A1, ALDH1A3, ALDH3A1, AXL, BMI1, CD24, CD34, CD38, CD44, DDR1, DDR2, DKK1, DLL1, DLL4, ENG, FOXA2, FOXP1, FZD7, KIT, KLF4, LIN28A, LIN28B, MYC, NANOG, NOTCH1, NOTCH2, POU5F1, PROM1, SMO, SOX2, THY1, WNT1

Column: ADVS-11-2309966-s001.pdf-48-Key_TF
Genes (33): AR, ATF2, ATF4, ATM, BRCA1, CREB1, E2F1, E2F3, E2F4, EP300, ESR1, ETS2, FOXM1, HDAC1, IRF1, JUN, KLF4, KLF6, MYC, NFKB1, PARP1, RB1, RELA, SMAD3, SP1, SP3, SPI1, STAT3, TCF4, TFAP2A, TP53, VHL, YBX1
